Gene lists read by software from the paper's tables and supplementary files (Rummagene). Names were converted to human gene symbols, whatever the organism studied; row order is not kept.

Genes (248): AASS ACADSB ACSS2 ADCY10 AGBL2 AKNAD1 ANKLE1 ANKRD17 ANKRD20A1 ANKRD30A ANKRD36 ANKRD46 ANO6 APOA2 ASB10 ASPM ASPN ATP6V0A4 ATXN1 ATXN3 BARD1 BRD8 BRWD3 C10orf71 C15orf40 C2CD3 CASQ2 CAST CBR4 CCDC177 CCL3L3 CCNL1 CD163L1 CDK17 CDON CEP128 CFAP221 CLEC7A CMIP CNN2 CNOT2 CNOT6L CNTNAP3B COL11A1 CPAP CRYBG2 CTAGE15 CTAGE8 DCHS2 DDX20 DGKB DMXL2 DNAH7 DNMT1 DPM1 DPP4 DSC1 DYNC1LI1 EIF2AK1 EIF4G2 ELL ELOF1 ENKUR ENTR1 ERVW-1 F13A1 FABP2 FLG FOXD4L6 FRG1 GDI2 GIMAP6 GKAP1 GNAQ GOLGA8K GOLGA8R GPC3 GSR GXYLT1 HCAR2 HDAC5 HEATR5B HFE HLA-B HLA-DRB1 HLA-DRB5 HNRNPC HORMAD1 HRNR HSPH1 IFNG IGSF9 IL20RA IL6ST INSR ITGA2 ITGB6 KARS1 KATNAL1 KCTD20 KMT2C KRT18 KRTAP1-1 KRTAP4-6 KRTAP5-2 LDHB LFNG LILRB4 LIMA1 LIME1 LIN7A LNX1 LRP2 LRTM1 LYST MAP3K15 MCRIP1 ME1 MEOX2 MIA2 MID1 MIER2 MMS22L MRPL9 MSH2 MTFMT MUC16 MUC19 MUC3A MUC4 MUC5B MUC6 MYH15 NCAM1 NCAPG2 NCOA6 NEB NEBL NETO1 NME7 NOTCH4 NPC1 NPIPA5 NPIPB3 NPRL3 NRAP NUP153 NUP98 NXPE1 OR2T35 OR5H14 OR7E24 OVGP1 PABPC3 PATL1 PDE4DIP PEX5 PEX5L PHLDA1 PIBF1 PJA2 PLCZ1 PLIN4 PMS2 POLQ POTEC POU4F1 PROSER1 PRSS3 PRUNE2 PTCHD3 PTPN22 PUS7 RAD17 RAD21 RAET1E RANBP10 RBM26 RBM34 RC3H2 RELN RIC1 RIT2 RSPH14 RSU1 RTKN2 RWDD4 SCIMP SEPSECS SERGEF SETX SGK2 SH2B3 SIGLEC11 SKA3 SKAP2 SLC25A5 SLC9C1 SLU7 SOS2 SPATA24 SPC25 SSX3 SVEP1 SYNE1 TAB3 TAOK3 TASP1 TBC1D3B TBP TBX19 TENM1 TEX15 TJP1 TMPRSS13 TNIK TP53BP1 TPP1 TPTE TRDN TRMT5 TSPAN8 TTC13 TUBD1 UBE3B UBE4A UEVLD USF3 USP6 VCX2 WBP4 WDR33 WNK1 ZBTB11 ZFHX3 ZFYVE1 ZGRF1 ZIC5 ZNF18 ZNF235 ZNF280C ZNF484 ZNF514 ZNF778 ZNF780A ZNF827 ZRANB3 ZZZ3
Column: Table_3.XLS-Supplementary_Table_3_1-Unnamed_9
Caption: least two pedigrees. A total of 299 genes with 452 rare variants were identified (**Supplementary Table 3**)  Click here for additional data file

Genes (51): AASS ACADSB ACSS2 ATXN3 BARD1 CBR4 CDON CLEC7A CNN2 COL11A1 CPAP DNMT1 DPM1 DPP4 F13A1 GSR HCAR2 HFE IFNG IL20RA IL6ST INSR ITGA2 LRP2 ME1 MIA2 MSH2 MTFMT NCAM1 NOTCH4 NPC1 PHLDA1 PMS2 POU4F1 PRSS3 PTPN22 PUS7 RANBP10 RELN RSU1 SEPSECS SH2B3 SKAP2 SLC25A5 SLC9C1 TJP1 TNIK TPP1 TPTE TRMT5 ZFHX3
Column: Table_3.XLS-Supplementary_Table_3_2-Unnamed_7
Caption: least two pedigrees. A total of 299 genes with 452 rare variants were identified (**Supplementary Table 3**)  Click here for additional data file

Genes (7): AGXT ANK2 CASQ2 GJD3 SCN4A SYNE2 ZFHX3
Column: Table_1.XLS-Supplementary_Table_1_1-Unnamed_10
Caption: with both familial and sporadic AVNRT: CASQ2, AGXT, ANK2, SYNE2, ZFHX3, GJD3, and SCN4A (**Supplementary Table 1**)  Click here for additional data file

Genes (5): ATP2C2 COL4A3 LAMC1 NOS1 RYR2
Column: Table_2.XLS-Supplementary_Table_2_1-Unnamed_10
Caption: in patients with both familial and sporadic AVNRT: LAMC1, RYR2, COL4A3, NOS1, and ATP2C2 (**Supplementary Table 2**)  Click here for additional data file

Genes (6): ATP2C2 CASQ2 COL4A3 LAMC1 NOS1 RYR2
Column: Table_2.XLS-Supplementary_Table_2_2-Unnamed_8
Caption: in patients with both familial and sporadic AVNRT: LAMC1, RYR2, COL4A3, NOS1, and ATP2C2 (**Supplementary Table 2**)  Click here for additional data file

Paper: PMC9339905
